Source: Rummagene, which extracts columns of genes from supplementary tables. Genes are given as human symbols even where the study used another organism, and not in the table's order.

Genes (5): COL3A1, COL6A3, ACTA2, GGA3, MYH11
Column: 12903_2023_3223_MOESM1_ESM.pdf-0-COL6A1
Caption: the identified proteins, including collagen and elastin, were similar (Fig. 5c and Supplementary Table S**1**)  Additional file 1: Supplementary Table S1. Identified proteins

Paper: PMC10362553
